Source: Rummagene, which extracts columns of genes from supplementary tables. Genes are given as human symbols even where the study used another organism, and not in the table's order.

Genes (17): ACTA2, ACTB, APEH, CELA1, DONSON, FST, GALNT6, GAPDH, GJA1, IL33, MMP19, MTARC2, NMB, NPPC, PPARA, RAB3B, RPL15
Column: 12864_2013_Article_7043.pdf-3-Gene_name

Genes (72): ACAT1, ACOT13, AGO4, ALX1, ANKRD6, ARHGDIG, ARHGEF28, BBS5, C11orf52, CACNB2, CAT, CBR4, CCM2L, CD58, CDC50B, CELA1, CMTR2, CNOT8, CRLS1, CXCL2, DCK, DONSON, DSC2, ERCC6L2, ETFDH, FRRS1, GADD45B, GALNT6, GLUL, GSDMB, HERC4, HNRNPH2, IL33, JCAD, KBTBD6, LACTB2, LARGE2, LRAT, MED13, METTL21A, MTARC2, NSF, NTN4, PACRGL, PARP4, PCCB, PCMTD1, PDE6C, PIBF1, PLIN5, PPARA, RAB3B, RABEP1, RIT1, RNF128, RNF144B, RSPRY1, SLC17A5, SLC25A24, SLC45A2, SNX16, SOX6, SRD5A1, SRPK2, TAB2, TMEM62, TMT1A, TOB2, TP53I11, TXNDC12, UCP3, YPEL5
Column: 12864_2013_7043_MOESM2_ESM.doc-0-Symbol
Caption: Of the 419 DEG, a total of **2**  Additional file 2: Table S1: Up-regulated DEG (P < 0.05): Entrez ID, Symbol, Entrez Gene Name, Fold Change. Table S2. Down-regulated DEG (P < 0.05): Entrez ID, Symbol, Entrez Gene Name, Fold Change. Table S3. Genes validated between RT-qPCR and microarray methodologies, including Fold changes, P-values and correlation coefficients. (DOC 290 KB)

Genes (17): ACTA2, APEH, CELA1, DONSON, FST, GALNT6, GJA1, MMP19, MTARC2, NMB, NPPC, PPARA, RAB3B, SFRP1, SLC1A3, SLC45A2, TGFB1I1
Column: 12864_2013_7043_MOESM2_ESM.doc-2-Unnamed_0

Paper: PMC3986929
